Paper: PMC12183016
Source: Rummagene, which extracts columns of genes from supplementary tables. Genes are given as human symbols even where the study used another organism, and not in the table's order.

Column: ANDR-13-1044-s001.docx-0-Gene
Genes (36): SEPTIN12 DNHD1 EIF4G1 CCDC146 AKAP3 SEPTIN4 CFAP61 CFAP65 CFAP57 AKAP4 CCDC9 DNAH17 SLC26A3 CFAP58 RABL2B TAF7L TTC29 ARMC3 ODF2 TTC21A CCDC34 CFAP91 CFAP70 TEKT2 FSIP2 DNAH12 DZIP1 STK33 CEP128 TENT5D LRRC23 CFAP206 ZMYND12 KCTD19 ARMC12 USP26

Column: ANDR-13-1044-s001.docx-1-Gene
Genes (16): KIF9 CATSPER2 IQCH AK9 DEFB126 GFPT2 PKD1 TEKT3 NSUN7 MT-ND4 VDAC3 IQUB CATSPER1 GALNTL5 PKD2 ADCY10

Column: ANDR-13-1044-s001.docx-2-Gene
Genes (45): POC1B CFAP69 DNAAF3 CFAP54 QRICH2 TTC12 DNAAF19 DRC1 DNAH9 DRC2 DNAH2 RSPH1 RSPH9 DNAAF4 NPHP4 CFAP43 ARMC2 CEP78 RSPH3 CFAP45 SPEF2 CCDC40 HYDIN DNAH10 DNAJB13 BRWD1 DNAH1 DNAAF2 AK7 RSPH4A DNAH11 DNAH8 CFAP44 IFT74 CFAP300 DNALI1 MNS1 DNAH7 CFAP74 DNAAF6 SPAG6 ARL2BP DNAH6 CFAP47 CCDC39
